Paper: PMC9051433
Gene lists read by software from the paper's tables and supplementary files (Rummagene). Names were converted to human gene symbols, whatever the organism studied; row order is not kept.

Column: Table_1.DOCX-0-Gene1
Caption: lipogenesis were developed using PrimerQuest Tool (IDT, Coralville, IA) and sequences are listed in **Supplementary Table 1**  Click here for additional data file
Genes (21): PLIN1 GYS1 GAPDH FABP4 ELOVL5 FASN SCD FABP3 SCAP UXT EIF3K PLIN5 ELOVL6 PPARG FFAR4 ZNF423 MEF2D ACTB ELOVL7 FOXO3 FFAR3
